Paper: PMC10749962 (part 4 of 7)
Gene lists read by software from the paper's tables and supplementary files (Rummagene). Names were converted to human gene symbols, whatever the organism studied; row order is not kept.

Column: Table_1.xlsx-Table_S4-Unnamed_20
Caption: 1A  from GSE155698 (24). Based on canonical cell markers mentioned in Methods ( **Table S1**)  Click here for additional data file
Genes (1064): INSIG2, ADCY3, CD302, H2AX, RENBP, FAM107B, STK17A, NFE2L1, IQGAP1, MMP14, SERPINE1, ARHGDIA, SMARCA5, MAPKAPK2, GANAB, SGK1, AIDA, VSIR, SEC14L1, NFIC, DICER1, CFLAR, N4BP2L1, AKAP13, ANKRD36, SRRM1, TGFBR2, IL3RA, GNB1, TTC3, USP9X, RETREG3, TPP1, IGSF21, FCGR2A, S100A9, PAXBP1, PAG1, GDI1, AREG, TSC22D3, MPEG1, MMP24OS, PHIP, ELF2, MALT1, PTPRC, ZBTB7A, SAP30, ICOSLG, WSB1, IVNS1ABP, MT1X, CTRC, CYTH1, CHMP4B, AP1B1, EGR1, WNK1, RNF166, CYFIP1, H2AC18, TMEM70, GAS6, RIF1, ADAM9, LDLRAD4, TNRC6A, GAA, FOSB, UBALD2, RANBP9, HMGB2, CELF2, SEC61G, TCF12, CELA3A, NCF1, RNF19A, EFCAB14, LRRK2, DNAJB2, DHX40, SYAP1, COXFA4L3, DUSP4, MLLT6, CD4, PLEKHA2, KLHL24, KLF10, COX17, GPATCH2L, IL1RAP, ENTPD1, CDC42, SAMSN1, PER3, USP15, SH3KBP1, SLC43A2, HNRNPL, SH3BP2, ADAM17, BACH1, AHR, GATM, ZNF331, CREB1, MBNL2, TRIM22, AFTPH, PLXND1, CEP170, OLFML2B, UBL3, WTAP, STAT6, TBC1D14, RGS2, SMAP2, ITM2B, ZNF217, LYN, HELZ, FPR1, CSNK2A1, SESN3, PSME4, SLC6A6, NIPBL, RNMT, KYNU, PPP1R15A, BAG3, PALD1, PLEKHO2, IFNGR2, RHOB, INF2, IL10RA, SYNGR2, CCR1, PDK4, ATF4, HLA-DOA, NDRG1, SH3TC1, PKIB, NISCH, STT3B, GIGYF1, HLA-A, HERC4, TRA2A, CD86, P4HA1, YTHDC1, NUCKS1, NMT1, C18orf32, CDKN1B, PREX1, EPHX1, PGK1, NUFIP2, YWHAZ, CAPN7, SLC29A1, APOC2, CTRB1, UBA1, CHST11, HIF1A, MBOAT7, SELENOP, TDP2, CHKA, UBR5, FBXW11, CLPS, SPEN, MXD1, WIPF1, BASP1, TANC2, STAT2, ZFP36L2, ANKRD10, MIF, NSUN6, CLDN1, FCGR3A, ELL2, SDF4, MAF, NAPA, PRKAG2, KLHL6, SIPA1L1, CDC50A, CDKN1C, GRK3, PSTPIP2, YWHAH, SOX4, ACSL1, PRSS1, STK17B, QKI, STAB1, NEK7, PPP3R1, BRD2, REL, RBM6, KLF6, ERO1A, ELMO1, FGL2, RDX, ARAP1, ETS2, KRAS, TBC1D22A, KAT6A, TLR2, CHMP1B, EMD, KANSL1, KLF4, SP1, WDR26, AZIN1, SELPLG, MACF1, ATP6V0A1, ZYX, FLCN, TRA2B, UGCG, MTSS1, CLEC5A, FNBP1, PTBP3, ERBIN, BTG1, CIRSR, CCNG2, IFI6, CTBP1, ARRDC3, SERPINH1, ARHGAP24, FMNL3, IRF3, RCBTB2, THAP5, CMTM3, ZSWIM6, CDKN1A, ARL6IP1, FYB1, CCNL1, DUSP6, TOMM7, TCEA1, ATP5MK, PPM1B, CAPZA1, CCL3L1, WAC, TLE4, CYTIP, AMFR, PTBP1, TAOK1, HNRNPH1, NAA50, SF3B1, PPP4R3A, SETDB2, SREBF1, SEC62, LFNG, MAP3K8, CEP350, KLHL5, GPAT4, PUM1, TNFAIP3, LARP4B, ELOB, RAP2B, MORF4L1, SNX9, NXF1, LTC4S, SMCHD1, SMAD5, COX6B1, ATXN2L, ABL2, EMB, TUG1, PHC3, PCNX1, CMIP, GALNT2, LPAR6, FNIP2, ZFAND5, PIK3CB, SDCCAG8, REV1, WBP1L, LCN2, CUX1, TAB2, PABPC4, HSPB1, N4BP2L2, XPO1, MAP2K3, KLF2, BTG3, NUP62, RNASE6, ATXN7, OPN3, DNAJB4, RBM5, UFM1, PAPOLA, MSL1, PPP1R10, CLCN7, PDE7A, IL1RN, SLC2A3, UBXN7, USP36, HNRNPC, CCDC88B, SPI1, SERTAD2, PRSS3, PIK3AP1, MAP4K4, TRPS1, ST8SIA4, CPB1, FPR3, MZT2A, OGT, NICOL1, AK4, GGA3, MXI1, ITGAX, NRAS, FKBP5, SDC3, SPAG9, MERTK, RPA1, ADAR, ARL8B, SPG7, SESN1, SOCS3, GPR155, MBNL1, CPM, GAL3ST4, AP2B1, CCDC170, G3BP2, SLC7A5, PDS5A, RREB1, ATP5F1E, ACSL4, TGIF1, NFAM1, MGAT1, WLS, IER5, LENG8, SORL1, DENND5A, H4C3, SPG11, KLF3, ZBTB10, CEL, CDK11A, SRRM2, USP12, RBM27, H1-0, FMN1, CBX3, MIDN, IFITM3, TCEAL9, VOPP1, CAMSAP2, PDS5B, TNFRSF1B, PET100, PTGS2, MAN2A1, HGF, AKT1S1, BNIP3L, MYO9B, YIPF4, RHOC, SEMA4D, POU2F1, IFITM10, POGZ, IFRD1, ARF5, PEA15, PDK1, ADGRE2, KLF7, SRGN, SERINC1, FCN1, ITPRIPL2, CCL4L2, JAK1, PAPOLG, FGD4, CMPK1, SLC38A2, EHBP1L1, MRC1, SLA, SH2B3, HLA-DQA2, RAB12, FOSL2, R3HDM2, NIPSNAP2, LUC7L3, SLC44A1, PRP4K, MCTP1, OLFML3, NUDT3, DYNC1I2, AFF4, TMCC3, ATG7, NR4A3, CARD16, RNF213, SENP6, SLAMF9, RAB21, TMPO, SVIP, PTEN, MARF1, ADAM28, PIK3IP1, DDX27, IL7R, ZC3H11A, RGS18, ST6GAL1, TK2, SERPINB9, BEST1, SKIL, EPS15, HMOX1, UBA6, IRAK1, KLF9, RERE, EIF2S3, NOTCH2, PLA2G1B, DLGAP4, THBD, PDCD6IP, TMEM33, PHF20, PNPLA2, COX16, MKNK2, VCAN, MEF2A, AFF1, UPF1, ARGLU1, RASSF3, ZFYVE16, ZEB2, UBE2D3, CTNND1, TAMALIN, ERRFI1, SATB1, MSR1, CD163, MCL1, CYTH4, F13A1, RXRA, DNAJA4, UQCRQ, SLC20A1, NR4A1, GBP2, DAZAP2, CYRIA, NINJ1, ACTN4, HTRA1, DMXL1, SLC1A3, GPX3, PUM2, PLXNB2, NFIL3, TTYH3, HECA, JOSD1, PRMT9, HERPUD1, DMXL2, CSF2RA, NFE2L2, PRDM1, ABCA1, SIAH2, WDFY1, CYLD, GBE1, XAB2, NRBP1, RAB27A, ANG, PPP2R2A, GRK2, FUBP1, NFAT5, OGA, MAP3K2, NT5C2, CXCL8, SDC2, CTNNB1, SEMA3C, PAK1, HNRNPH2, MYO1G, SPINK1, MKLN1, KMT2A, GAK, RBBP4, RELB, GTPBP2, TSC22D2, LTB, AP1G1, ST3GAL1, BHLHE40, PCBP2, PPP2CA, UBL5, THBS1, NECTIN2, SURF4, SH3BP5, NPHP3, MOB1B, RUNX1, IL1B, BRD4, PFKFB3, WDFY3, DDX17, HBP1, ZFHX3, KDM5C, CSNK1D, GNAQ, GLUL, SP3, VAMP3, TNFRSF14, EPN1, SUSD6, MAFB, TARDBP, WDR74, RHOU, TMT1A, AMPD3, FRMD4A, ABTB1, A1BG, EIF4A2, BAZ2A, TNIP1, DEK, HLA-DPB1, TAOK3, TBL1XR1, LGALS1, ZNF451, SAFB, EIF4G2, CSNK1A1, IRAK3, IRF2BP2, VPS41, FAM91A1, SLIRP, HIPK1, ITCH, ZBTB38, FRMD4B, TET2, C5orf24, PHF21A, BEX3, WASHC4, RICTOR, RNF144B, GPBP1, NKTR, BCL2L11, SIPA1, HIPK3, HSPH1, ACTR2, RGS10, FILIP1L, YPEL3, MAT2A, ARL4C, PDCD4, SLC11A1, AKNA, S100A8, CACUL1, TGFB1, IGLL5, GPR183, ATG4B, USP34, VHL, ZFP36L1, GCC2, CLIC4, PNRC1, SUMF2, VAPA, GRINA, DCTN4, ERGIC1, IKBKB, SSR1, CEBPD, ALDH3B1, IL2RG, IGFBP4, CHD4, HILPDA, CKS2, SKIC3, IFI30, ROMO1, ATP8B4, PDE4B, TENT2, PSMA6, ZNF207, S100B, AAK1, ADAM8, IST1, H1-2, INPP5D, ZDHHC17, RHBDF2, EXOC1, KIAA0930, SLC40A1, TAPBP, RGS1, THEMIS2, ARID3A, PGD, TFE3, RNASEK, CD93, FXR1, POLR2A, LMF2, CWF19L2, PLTP, ADIPOR1, C1orf56, RB1, HNRNPDL, ANO6, CNOT6L, BLTP1, NBPF15, BCL2, TMEM123, NDUFA3, MEF2C, CDC42SE2, NR4A2, GABARAP, RBMS1, DPYSL2, ITSN2, UBE3C, DDX3X, SLC25A24, SWAP70, ADM, DOCK4, MT2A, DST, TSPYL2, TLE3, HCLS1, CHORDC1, OXR1, KDM6B, HSPA6, BIRC3, TGFBI, APOBR, PNLIP, TMEM258, ATF3, MDM4, MATR3, PPDPF, UBE2H, PDGFB, GOLIM4, NABP1, MARCKS, CDK9, EZR, GOLGA8A, LCP2, DUSP1, RAB5B, TRIM33, ZBTB16, CLEC4E, SCD, RBM39, NUP58, ZNF267, BRWD1, ITGB1, JDP2, RGL1, PLOD2, CSGALNACT2, ZMIZ1, BCL10, JMJD1C, PNISR, CTRB2, PSAP, TOM1, C12orf57, TUT7, SLC2A1, FBXL5, TMA7, CELF1, GABARAPL1, ZFAND2A, UBE2W, CD300A, C3, TLR4, CELA2A, RLF, PCBP1, HSPA1B, AMY2A, RELA, B4GALT1, WDR82, CELA3B, VPS8, GNA13, RC3H1, MID1IP1, MED13, FCHSD2, PLEKHB2, PDE3B, RASGEF1B, UBE2E1, IER5L, HOOK3, ITPRID2, HECTD1, BCL6, NLRP3, KDM7A, KRTCAP2, HSP90AA1, YWHAE, SLC15A4, C5AR1, EGLN3, GADD45B, TENT5A, ARHGAP5, XRN1, KTN1, CREM, ETV6, UPF2, PPM1F, BROX, IRS2, RNASE1, AFMID, PER1, ZNF385A, MECP2, CD74, MEF2D, TPRA1, RAB1B, ADA2, DENND3, CPEB4, SAMD8, ME1, INTS6, RBM12B, VMP1, MAPK1, CPQ, PARP14, BZW1, PI4KB, NAMPT, SIGLEC10, C6orf62, MS4A6A, NR1D2, AMD1, SERINC2, HNRNPU, LPCAT1, ABI1, TRPC4AP, CRTAP, OGFRL1, RYBP, PRKAR1A, PIK3R5, PICALM, USP53, AGO2, DPYD, PHLDA1, SF3A2, PPP3CA, LIMD1, FKBP8, PHF3, CD300E, RIN3, EPB41L2, PXN, CHD1, PLXDC2, TXNIP, CREBL2, LUC7L, LPGAT1, ATP5ME, NF1, EAF1, HEXIM1, DNAJB1, MGST1, MMP9, SAT1, SEC23A, PIK3R1, TACC1, SLC16A3, SCAF11, PTP4A1, SLC25A29, SLC25A37, DDIT4, HSPA1A, NCOR2, CST7, AXL, UBC, HLA-DPA1, MARCHF6, FAM133B, RUNX3, MT1E, KCTD12, ATF6, DCK, FNBP4, ZC3HAV1, FURIN, CLEC7A, RGS16, PHC2, UPP1, ITGAV, DDX18, LPP, SMG1, HK2, NFKBID, TIAL1, SOD2, MDM2, BMP2K, GNS, SLCO2B1, GP2, ITGA5, SRGAP2, NBPF10, JUNB, EWSR1, ELF1, KMT2C, UHMK1, NRP1, ZMYM2, TNFAIP2, XPO6, PPP1CB, NPIPB5, NFKBIZ, ANPEP, ATRX, STAT3, EDEM3, GTF2A1, ATP13A3, PPP1R3B, POU2F2, CREBRF, PLXNC1, H1-10, ITPR2, SLC16A10, TNFRSF21, RCSD1, SRGAP1, DNAJB6, ZFP36, TUBGCP2, SLC36A4, FUS, CSF1R, NET1, PRKCSH, ZNF292, REG1A, NDUFA13, BCAT1, MAPK6, SLC4A7, TES, TMEM181, EPB41L3, MBTPS1, PRRC2B, BCAP31, METTL9, NAIP, SELENOM, CXCR4, GPR34, HGS, AP2A2, CIAO2A, SQSTM1, AZI2, NFKB1, CPA1, CAPZB, PCNP, HPS3, ZNF638, CDC42SE1, ATP6V1A, TNRC6B, RAD21, SIK1, TYMP, SLC2A5, MAT2B, LCOR, SKI, RNF145, SPG21, PRKAB1, ATM, GPI, CDK5RAP2, CD109, MSI2, RBM47, SGPL1, ZNF395, RNF149, ERO1B, SON, C1QC, HYCC2, VEGFA, SMAD7, CD84, PATL1, DNM2, ENO2, ARRDC2, MFSD1, ATXN1, MTMR3, PELI1, PDE4A, TM9SF3, USF2, METRNL, FOXO3, NPEPPS, CLK1, H6PD, IL6ST, DSE, PADI2, FNDC3A, PTK2B

Column: Table_1.xlsx-Table_S4-Unnamed_21
Caption: 1A  from GSE155698 (24). Based on canonical cell markers mentioned in Methods ( **Table S1**)  Click here for additional data file
Genes (508): NCF2, TMEM14B, FAM89A, YWHAB, PTRHD1, ALDH1A1, EML4, MS4A4A, DRAP1, CD52, CCL3, FIBP, REEP5, ETHE1, ARPC5, SRM, ACOT13, ATP6V1F, TREM1, SMAP1, DNPH1, HIGD2A, DUSP23, CD63, RGCC, NACA, ATP5F1A, PSMB7, RTRAF, FKBP2, IGSF6, COX4I1, PDXK, LAMTOR5, POLE4, GLDN, MESD, TMEM59, ATP5MC1, EIF3H, NOL7, PTPMT1, NME1, EMG1, LRMDA, RANBP1, PLA2G7, DAD1, PYCARD, ITGB1BP1, DYNLT1, MPC2, CAPG, EIF6, LRPAP1, TWF2, APOE, TXNDC17, TUBA1A, TDRD3, ANXA5, EVL, JTB, MGST3, FAM174C, TOMM20, PCBD1, MRPL51, TSPO, MLEC, GGCT, PSMD8, RNH1, PDCD2, ARPC3, CXCL3, ATP5F1C, MRTO4, GTF2A2, PLAAT3, RETN, MRPL12, NUPR1, PSMB8, VPS29, ACVRL1, FABP3, PMP22, OSCAR, RNASET2, NDUFS3, NDUFS5, NPM1, IDH3G, GTF3C6, NDUFB5, RAC2, TBC1D2, ALCAM, CTSZ, CTSH, SLC25A11, HAGH, CLEC11A, MRPS12, TRAPPC2L, RAP1B, IL18, CYCS, CHCHD2, CALM1, C1QA, C2, CLIC1, UBB, SUMO1, EIF3D, PEBP1, SYS1, UQCRH, RAMAC, ATP6V1D, SNRNP35, EEF1B2, GNG5, MCEMP1, NEK6, SRI, SNRPE, ECHS1, H2AZ1, MKKS, ANGPTL4, SLC25A6, FUCA1, AP2S1, COA4, STUB1, DYNLL1, CHCHD1, TPRKB, ORAI1, PGLS, SSNA1, MDH1, LGALS3, MRPL32, FKBP1A, CAT, TOMM40, MRPL43, PRXL2A, ATP6AP1, S100A10, LAMTOR2, ESD, ATP5PF, FCGRT, CD14, TMEM208, CCT2, PSMB6, HINT1, TM2D2, NANS, ATP6AP2, VSIG4, WASHC3, SEPTIN11, LDHB, NDUFA8, PRDX1, ID3, TREM2, CALM2, DDRGK1, HMGN3, FBP1, MDH2, GLIPR2, C1QBP, CHIT1, DNAJC15, RAN, CYBA, SNRNP25, GLRX3, PYURF, POP5, PRDX2, REXO2, MTCH2, CCL13, PGP, SNX2, COMMD9, SEC11A, PDHA1, MRPS7, ACAA2, CCL18, MYL6, CLEC10A, EFHD2, LSM3, MRPL11, ABHD5, GMPR2, CYP27A1, MARCO, INHBA, DNASE2, NDUFAB1, PPIA, MRPS18B, SSB, LY6E, CD81, RAB32, CCT5, PDCD6, DHRS3, TMEM273, ATP6V0D1, SLC31A1, STOML2, UBXN1, TFPT, CD9, TEX264, PRDX4, TUBA1B, CLTA, ATP1B1, TMEM147, MGLL, NOP53, HLA-DRB5, PSMB5, DBI, COMMD3, TRIR, BRI3, PSMA5, ANXA2, TPMT, BCKDK, STMN1, TGM2, MATK, MRPS16, SEC11C, SQOR, NOP10, CH25H, MRPS35, PLBD1, S1PR4, NENF, EBP, TSR3, TUBA1C, NDUFS4, MRPL13, VPS35, MRPS6, ANXA11, DNAJC5B, PPP1CC, NDUFB7, ECHDC1, DCTPP1, PHB2, LYAR, UBE2L3, MICOS13, NTAN1, EIF3F, MRPL15, EIF3K, S100A11, JAML, CHCHD10, GCSH, KLHDC8B, ATP1B3, TIMM8B, ZCRB1, MYDGF, SCCPDH, APOC1, EEF1A1, FDPS, SH3BGRL, TYW3, TMEM230, SRP14, ARL4A, NAGK, COMMD1, NDUFA12, TRPV2, CD37, AKR1A1, NDUFC2, COMMD4, VIM, SF3B5, NDUFB9, GMFG, BBLN, ATP5MC3, CYB5A, COX5A, LMO2, CHCHD6, ALDH2, ABRACL, GSTO1, TKT, SNRPB, GRHPR, GCHFR, ACP5, TUBB, PBDC1, PROCR, SNF8, GUSB, COXFA4, NKG7, SLC7A7, ALOX5AP, CALM3, OSTC, PARK7, LYSET, KCNMA1, MYL12A, ERP29, SRSF9, COLEC12, DECR1, PITHD1, GSTT1, CTSC, MRPS23, ITPA, EIF3E, AURKAIP1, PSMC5, SAMHD1, CCL2, RNASEH2C, ITGB2, FCER1G, TOMM22, UQCRC2, DTNBP1, MGMT, SPCS1, CD59, DDT, ANXA4, LPL, AKR7A2, GLA, LIPA, TUFM, TUBB6, MRPL14, SSBP1, HSPA8, NUCLEOLIN, CD276, PSMA3, MYOF, NAA20, COMT, SDF2L1, PSME2, SFT2D1, SMIM15, FUOM, PPIC, APEX1, TNFSF12, IDH2, NDUFB2, FABP5, MRPL27, BTF3, ACTG1, COL8A2, G0S2, S100A4, TSLIG1, TRIAP1, FN1, FTL, SLC25A5, TALDO1, COA6, EBPL, PFN1, PSMA7, TXNDC11, RACK1, DMAC1, EGR2, RER1, SCPEP1, DOK2, YBX1, POMP, HDDC2, CBR1, RNF7, MRPL40, UQCRFS1, PLIN2, FIS1, CAMK1, SAP18, EID1, APLP2, NDUFV2, LTAP1, VEGFB, SLC49A3, TIMM17A, ATP6V0E1, REX1BD, C1QB, COX5B, ARPC2, VDAC2, HEXB, MRPL17, TMEM126A, SNX17, GYPC, VDAC3, MRPL34, GSTK1, CCT3, SDHC, PRDX6, UFC1, MPV17, GALM, ZNF706, ARPC1B, FDX1, CFL1, ADH5, SF3B6, COX7A2L, LY86, MRPS34, CD300LF, C14orf119, TMEM14C, PDIA6, GBP1, NEDD8, S100A6, GLRX, CISD3, SNRPD1, VAMP8, MRPL54, PDCD5, MTX2, BID, PRELID1, NIT2, CD69, DESI1, CYB561D2, GET3, AUP1, CIAO2B, PSMG2, APRT, SLC25A3, LGALS9, PPARG, VPS28, LAMTOR1, H3-3A, S100A13, LSM6, CRELD2, GTF3A, RAB13, RAB42, MRPS15, PKM, ARHGDIB, EMC7, PSMD7, ATP5PO, LACTB, PHB1, PSMB1, ANP32B, CES1

Column: Table_1.xlsx-Table_S4-Unnamed_22
Caption: 1A  from GSE155698 (24). Based on canonical cell markers mentioned in Methods ( **Table S1**)  Click here for additional data file
Genes (1422): TMEM18, BTF3L4, SAE1, VDAC1, ERGIC2, SUN1, NBN, PRR13, SOD1, GPX1, JUN, JAKMIP2, GGA2, ADI1, REXO4, BLVRB, LYRM7, FUNDC1, CCDC112, CD68, CCDC59, EDF1, GADD45G, SMYD3, IMMP1L, BLOC1S1, LTBP3, BUD31, PDZD11, PEPD, DYNLT5, HINT2, UBE2Q1, NSMCE3, SRA1, DALRD3, NUDT2, CNTLN, PSMG1, PTGS1, DAP, ADRB2, PLP2, PLPBP, EEA1, H3-3B, MRPL21, SNU13, CEP20, GNPTAB, CAPNS1, DNPEP, KIAA1549, TMEM126B, PPP1R37, RD3, POLR2I, ABCD3, SLC25A51, PA2G4, GPR137B, RGS11, CALR, DLC1, GRAMD4, TFAM, MRPS18C, PSMC3, POLR2C, TECR, RARRES1, CCDC12, SMS, LAT, SRSF6, ABT1, SERBP1, NPC2, NOA1, ANXA1, NSG1, C11orf58, PRKCA, EHD4, SPIRE1, ISCU, HACD3, VAV1, LAX1, YDJC, ATG101, MLH3, H2AC20, COX11, IFI16, FBXO34, SEPTIN7, DOK1, ST3GAL4, ZNF22, PROS1, GALC, PHLDA2, VAT1, CDC26, LAMTOR4, TSTD1, EEF1D, TMEM176B, CHM, ZNF675, AK3, FLOT1, FBXL17, HCST, HYI, GM2A, RWDD1, SS18L2, KIAA1586, RAB27B, FAM204A, COPS9, SLC11A2, ZNF92, GPX4, DHPS, SARAF, RBMX, MRPL41, SNAPC5, MZT1, MIMS2, PRR5, ZC3H12A, UBA2, ATXN10, SDHD, EIF1AX, HSPE1, FAM53C, NAXE, TUBB2A, EIF3M, RNF187, FAM162A, ACVR1, BTG2, SGF29, FAM89B, SRP72, B4GALT5, HSP90AB1, FAM174A, FAM174B, CREG1, MCRIP2, PHYH, FAU, LMNA, CSTPP1, SUPT4H1, NTMT1, RIC8A, STK16, MAML1, HOMER3, TMEM176A, COPRS, CMSS1, GAS7, CCNI, MAF1, BAD, FAR2, NAE1, KIF13B, NOB1, RBM43, BCL7C, CADPS, ENY2, TAGLN2, UQCRB, CD44, VPS51, SIGLEC8, ZNF787, MRPL1, GRPEL1, DGCR6L, ERCC1, CASS4, TSPAN31, FAM32A, TRAPPC1, ODC1, CMC2, KHDRBS1, BST2, RBMX2, IL4R, DEXI, ILF2, POLD4, ARFGAP2, SUMO2, SELENOH, CCNH, SNAPIN, BEX2, FAF1, CIB1, OCIAD1, ATP5PB, THAP11, DPM3, DYNLT3, TCEAL8, CAST, PRSS12, CETN2, ZCCHC17, ZNRF1, PAQR5, BOLA3, MSH6, BNC2, PARL, VKORC1, SLA, ITGAE, TCEAL4, DEPTOR, CD38, EIF5A, DDX50, DDX39A, VPS36, PFDN6, BRIX1, TRMT112, EBAG9, RFTN1, PLEKHA5, U2AF1L4, BORCS6, TFRC, BACE2, EEF1G, PBX1, CYB5D2, TBC1D2B, DSTN, COPE, TXNDC12, CCL4, METTL23, SLC3A2, CHLSN, THYN1, PUM3, VCF2, SZRD1, CDC37L1, ZNF844, ZNF830, PSMB11, GPR65, ZSCAN18, ABHD8, MTHFS, NDFIP2, PMEPA1, ARL2, UCHL3, BLOC1S5, RAD23A, CLNS1A, UMPS, CFDP1, MARCHF3, LAPTM5, FSIP1, CPA3, MLLT1, KANK2, CTSF, APH1A, C22orf39, HTATSF1, VPS4A, COX20, HMGN2, TMEM101, NFE2L3, AP1S2, PLAUR, EIF3G, RRAS, NCBP2AS2, HAX1, TIMP1, YWHAQ, BEX5, HCFC1R1, BACC1, DHRS9, ICAM4, POLR3GL, DYRK4, ECH1, CCDC124, SNRPD2, LIF, EMID1, SLC26A2, TDG, COX7A2, BCL11A, LMNB1, FAH, LAT2, SSR2, ZC3H15, GLO1, CD7, DDOST, LMO4, FN3KRP, POLR2H, ADCYAP1, PLGRKT, MFAP1, WNT11, GAPDH, CMTM7, CFAP298, CHCHD7, MRPL48, IGFBP7, TZMP1, GNPDA1, STRAP, NBAS, GTPBP6, IGBP1, ARF1, NIBAN2, ABCB8, TSSC4, CTSD, KGD4, SYTL2, HIKESHI, CSNK2A2, CTTNBP2, ATP5MJ, MRPL19, HNRNPA1, CARD19, MAOB, RFC1, ALDOA, BMPR1A, FXYD1, ATP5F1D, GFER, ATP5F1B, ANKRD54, SGSM3, NOC3L, MRPL37, HMGN1, PYCR2, ARMCX6, DPP7, FAM43A, SDF2, HPGD, CDADC1, HEY1, POLR2E, ARHGAP6, PARP1, PARVB, ATG14, HOXB2, RHEX, SWI5, TOB1, CDK15, DCTN2, ATRAID, SLC1A5, PFDN5, DUSP11, CDK5, AKIP1, LAPTM4B, MRPL23, TIMM44, PLA2G2C, FERMT2, F8A1, CUEDC2, DNAJC1, COX7C, TMEM242, PLPP5, DEGS1, LRP1, GMPS, CENPB, SRPRB, MRPL53, CCDC25, SET, ATP5MF, TCAF1, PURA, COMMD6, CSNK2B, CCDC174, ZBTB25, DYNLRB1, GABPB1, NDUFB6, RPN2, AQP3, MYG1, COQ5, NDUFAF4, COX8A, EFNB2, COQ4, TSC22D1, JCHAIN, UBE2S, CLN5, C1orf162, IFT25, HNRNPAB, ITM2C, CCDC28A, EIF1, TUSC2, EPB41L1, HSBP1, TMEM218, NOP56, METTL5, RSAD2, WNK3, FRG1, PDCD1LG2, SDSL, DNAJC8, GDI2, CCT4, ARHGEF9, EXOSC4, HTRA1, HADHA, GALK1, ACTL6A, PHPT1, COBLL1, RGS3, COIL, LXN, KDSR, ASL, METTL21A, PSMA1, APIP, ITM2A, RNF216, TMEM255B, YEATS4, HNRNPF, PNPT1, SMIM11, TMEM179B, NDUFB10, C1orf174, SPAG7, NCBP2, TMOD1, GPD1L, BEGAIN, SUCLG2, LYL1, DPY19L1, SUCLA2, ECHDC2, TSPO, ZNF664, PDAP1, UBE2K, MRPL9, P2RX1, FBXL15, CCDC85B, AP1S3, KRCC1, ABHD14A, NSMCE4A, EIF2S1, DCPS, TMBIM1, EIF5B, HNRNPK, POP7, ETFA, C8orf33, PALM2AKAP2, SRRD, SBDS, H2AC17, GLB1, HPGDS, CCNG1, MRPS26, MPLKIP, HS3ST1, GNL3, ATP10A, ADAM12, EIF3J, KALRN, PCMT1, EIF1AY, FSCN1, UQCC2, CD79B, RALB, ZNF593, DNAJB13, LEO1, QDPR, TMEM220, TPSD1, ISCA2, CACYBP, KDM1A, FADS1, AFG3L2, BEX4, CATSPER1, METRN, TPM4, SPINT2, TRAF5, CLNK, RBFA, GRWD1, GNAS, AGA, SLC4A2, PMVK, MAGOHB, RTL8A, TRAPPC3, PSMG4, HS6ST1, C19orf53, ATP5PD, NASP, TMCO1, ANXA6, APOBEC3C, ZBTB32, EIF2A, PLK2, MFF, RPIA, RIOK2, SERF2, ATP5MC2, PPA1, OXA1L, MICU3, GRAP2, CHSY1, NSA2, PLCG2, SERPINF1, PRPF40A, HES1, TXLNG, CERS4, QTRT1, DIP2C, NSMCE2, DNAJA1, DUT, TUBB4B, RPF2, RRN3, SRSF7, OSBPL6, PTMA, FER, SPRY1, DAB2, NRP2, SMARCB1, ELOC, NIFK, CDKN2C, DHX30, NOPCHAP1, C15orf61, IAH1, UXT, HSD17B8, UNC5B, KDELR1, HDGF, EIF2S2, CCDC92, SLC9A1, ING2, COPS4, RABAC1, TMEM219, WDR83OS, MRPL49, SPRED1, MRFAP1, SLC18A2, ANAPC16, ACAT2, COX14, ACER3, FAIM, DNAJC9, TMEM160, TXN2, MAPRE3, HNRNPH3, ACP1, LDHA, SLC43A3, SLC25A4, POLR1F, ACADM, ZNF48, FASTKD4, GMPR, SRSF2, PNP, VWA5A, SLC66A2, RTF2, ATP6V1G1, TSR2, BLOC1S2, GIMAP2, MRPL3, NDFIP1, POLR2G, ANXA2R, SVOPL, AHI1, AP3S1, COX6A1, CCT6A, TNNI2, TMA16, ETFB, NFIA, ARL6IP4, MPC1, HSPA5, RUVBL1, SPCS2, TMEM233, DAPL1, MAD2L1BP, PDCL3, DDIT3, OSTF1, TXNL4A, BTBD6, MT1F, TBCA, CDK4, ADPRS, MRPS10, MRM2, CREB3, SUCLG1, PPIL3, TRIM28, CFAP68, MTHFD1, NUCB1, PPP1R11, RRP15, TMED9, PNMT, TMEM44, ACTR1B, MSRA, COL18A1, THEM4, MNAT1, MED11, GABARAPL2, ERH, DDAH2, MTCL1, SRFBP1, HNRNPA0, FXYD5, CDK2AP1, SMIM1, GIPC1, SERP1, HAVCR2, TIMM17B, KAT5, POLR2K, COX7B, MS4A2, UBE2V1, ARL1, MTLN, BOD1, DBP, NMD3, LTV1, BANF1, TNFSF9, PDRG1, PRDX5, CBX1, VMA22, TPSG1, NARS1, BRK1, NDUFA6, INKA1, CSF1, CAVIN2, MAGED2, CNBP, ZNF677, STX18, HMGCL, MRPS33, KLHL8, SNRPD3, PTPRN2, TARS3, ABCE1, POLR2L, ARL6IP5, EXOSC3, ABHD14B, GHITM, TCEAL3, LSM14A, TMEM50A, MRPL16, HSP90B1, DDX24, FYN, SCIN, MITF, MPG, NDUFB11, MRPL57, RAD23B, ST3GAL5, CNRIP1, STAP1, HSPA9, COX6C, PML, MAGEF1, BATF, FHL1, TIMP3, SIL1, PRPS2, ZNF704, RPP14, ABCC4, ZNRD2, NDUFA1, MRPL20, MRPL4, RCC1L, TLDC2, SEC61B, SPAG16, IDH3A, USP51, RSL24D1, ALAS1, MYO10, UBAC1, ELP5, SPATS2L, PMF1, MED7, SDHB, ATP1A1, HIGD1A, MEA1, STOM, OAT, DNAJC19, UBE2D2, TSEN54, SH3BGRL3, FTH1, CLU, MRPS21, FAAP20, CTSG, SETD3, SNX29, CD33, TPSAB1, NDUFB3, TMEM109, NME3, SLC8A3, COPZ1, EVI2A, SELENOW, SEPHS2, ZNF462, EMC4, INO80C, CXXC5, KRT10, METAP2, MORF4L2, SIVA1, CUTA, GTF2B, ZNF431, POLR2J, NFU1, NME4, PIK3C2B, PIN4, SNX21, SLC71A1, EMC2, ID2, HNRNPM, AMHR2, GNB5, DUSP10, SLC25A38, COA5, SKP1, MTDH, RAB20, TRAPPC6A, TESPA1, SLC30A5, RNASEH2B, OLA1, NDRG2, MRPL2, ASMTL, TNS1, NDUFA11, ARPC5L, LAPTM4A, B3GAT3, CITED2, TMEM205, NAA38, BMS1, EAPP, PDCL, P2RY14, SERPINB1, RP9, GSN, ADPRM, CKLF, OXNAD1, DCXR, MRPS18A, PCNA, EEF2, ADORA3, NUDT14, SLC25A31, MTFR1L, IER2, EIF2AK4, COPS5, GGCX, IER3, IMP4, NDUFAF2, COPS8, GALT, SURF6, SEMA4A, MRPL18, THOC7, TMX1, PHACTR1, AKAP5, SRSF3, GHDC, MTREX, NOP58, SUPT16H, PAFAH1B3, HNRNPR, PPIE, MRPS27, CDYL, SOCS1, SKA2, SNX3, CHRAC1, CEBPZ, RIC3, HDHD2, MRPL24, DTD1, CEP70, TSG101, CAMLG, ENO1, KCTD5, MACIR, SERGEF, CTSB, IRF2, MRPS28, SSR4, CAMTA1, NDUFB4, TIAM2, GPR35, POLR1D, TIE1, PNKD, TMEM9B, EGFL7, DHRS7, TIMM9, ARL3, EMC6, FBL, TOB2, LCMT1, ANXA7, LARS1, LRRC41, ZNHIT1, CSTB, KRT19, CD274, MIIP, SNW1, C18orf21, CLEC12A, BCL7A, ALG5, ATIC, SNUPN, AKAP7, CD2BP2, TYROBP, EIF4B, FLYWCH2, RAB33A, CACNA2D4, ANKRD9, FUNDC2, PDIA3, AIMP1, PRKD3, TTI1, ST8SIA6, SOCS6, PRELID2, ITGB3BP, MTAP, YME1L1, CAVIN1, NDUFA2, COPS6, TMEM11, FAM120AOS, SAT2, NHSL3, MRPS9, RHOH, DPY30, BTN2A2, WDR41, HSPD1, CCNQ, HDHD3, TMEM134, NDUFB1, UFSP2, CWC15, ING4, NDST2, EEFSEC, MKRN2, RHEB, CTSL, CHST12, RCN2, FTL, PPM1G, UQCR10, NDUFAF3, HEBP1, KAT6B, DUSP12, CRIP1, PRELID3B, DDX1, VBP1, ANKRD37, RGS13, SAMD1, NBEA, GUK1, RHOF, SNRNP27, MEIS2, IDI1, LLGL2, COL9A2, RHOBTB3, DERA, ACOT7, NAP1L1, PSMC4, NDUFS6, SHMT2, CNST, RBIS, AKR1B1, CNPY2, TXNDC15, HSPA2, TAF9, RNF5, PRPS1, IFT43, CCNB1IP1, PPT1, PTPRA, SLC7A6OS, IKZF3, FOS, WDR11, SERTAD1, UBE2M, ERG, NHP2, GSTM3, ACYP1, RBX1, AGAP1, OTULINL, CMAS, ENPP4, RPP25L, CYB5R1, ENSA, TRIM13, JUND, LEPROTL1, OCIAD2, CD22, CKS1B, PRMT1, NDUFC1, IFI27L2, SCOC, RAB2A, RAE1, CFAP97, CDIP1, MRPS25, PPIB, TADA3, SKAP1, KCNH2, PSMD9, SCAPER, WBP11, EIF3I, ARMCX1, HLTF, MANF, HLA-DRB1, TRIM63, NUDT1, IMP3, NR1H2, PTGES3, TIMM10, RNF130, GBGT1, SCP2, SNAPC1, LRRC75A, GNL2, HDGFL2, EXOSC5, JMJD6, UNC50, CXCL16, CCT8, ZNF680, C1orf35, NOP14, PIGF, SIGLEC6, PEF1, PKIG, MPP1, SRP9, MRPL50, DDX10, MEAF6, MAP1A, RPAIN, TIMM13, TGFB1I1, TNFRSF4, TXN, ZDHHC12, KRR1, APPL1, SLC39A4, TMEM141, XRCC5, TPGS1, TXNL1, COX7A1, FKBP4, MIEN1, CORO1B, MIF4GD, UBA52, GNAI1, TMED2, CALB2, GSTP1, C8orf82, CNIH4, C9orf85, NUDC, WDR18, TMSB4X, ABHD12, LYRM2, ASAH1, TRMT11, EPOR, RNF146, ASIC4, CD48, EIF1B, MGAT2, LAGE3, NDUFS7, ATP5IF1, ATP6V1E1, PSMD14, MMADHC, CCDC57, AHSA1, ACBD3, STXBP6, WDR43, PLA2G4A, NDUFS8, CRYL1, UPP1, TBCB, MRPL36, SPNS1, TRIM24, NCKAP5L, TNFRSF12A, BET1L, AATF, MZT2B, NDUFA5, SYPL1, LBH, TFB1M, SSBP4, SNRPG, ARLN, RNF114, FHL3, SNX5, BLVRA, UQCC5, SMIM10, HOXB4, POLR3D, TMX2, RSL1D1, XRCC6, MGST2, PSME1, STX8, LENG1, WBP4, MAGOH, EVPL, TOMM5, GAMT, ANTKMT, UTP6, TCP1, SLFN5, AAMP, C15orf40, EEF1AKMT2, HSCB, PRKRA, MRPL33, ANAPC11, LMAN2, SSRP1, NACA, H1-4, STRBP, CNIH1, EBNA1BP2, LSM7, OST4, YBX3, VAMP5, SMIM19, SNRPB2, SERTAD3, ST7, AP2M1, MRPS22, UBE2L6, CCT7, RPAP2, ESF1, KREMEN1, CD83, CD2AP, PATZ1, GPATCH2, RPF1, KIT, RFC2, FKBP3, LSM4, IFNGR1, SSBP3, RAB34, GPN3, TSN, BUD23, DTWD1, RNF181, DDX21, HSD17B12, SLBP, SYF2, DRAM2, SLC39A11, PSMC1, TIMMDC1, PFDN2, CHCHD3, ZNF322, POLR2F, MAPRE1, SMIM26, IFT74, GADD45A, BTBD10, YIF1A, PPIH, PHB1, TSPYL1, OAZ1, AAMDC, POLR3K, SNX6, EIF4H, RBM8A, CHMP5, MYL12B, HSBP1L1, MRPL47, EXOSC1, SMDT1, H2AJ, AGAP3, TSPAN4, NME7, SLC39A1, IL33R, TMSB10, CAPN2, ZNF428, RBM42, ETFRF1, C1orf122, CCDC43, LSM2, NDUFAF8, PRAG1, PVALB, LRRC47, ARL2BP, DUSP2, PSMB10, KPNA3, URI1, MLPH, CERS2, TMEM256, PSMD3, SKIC8, ALYREF, NTM, NEU1, TMEM107, SCAMP2, QPCT, ZSWIM7, RRAGA, TESC, ZNF83, H1-3, SLC25A26, PLPP1, TPI1, FUCA2, MARCKSL1, MSRB2, INIP, GLOD4, GALNT6, TMED10, TPT1, AIP, IMPDH2, ARHGAP18, SLC12A8, ANP32E, PRPSAP2, RPA2, ALKBH7, MAP7D3, TCEA2, BCAS2, SERPINB6, BMI1, ST13, FARSA, DHRS4L2, CYB5R3, HDDC3, TIAM1, GADD45GIP1, NSMCE1, DCTN3, NBEAL1, NT5DC2, YWHAG, CYSTM1, RDH14, SNRPF, NFKBIL1, SNRPC, EXOSC8, PPP1R14B, NFKBIA, CST3, RPA3, CD99, ATP5MG, TRAPPC4, PPP1R7, HOMER2, EIF3L, MRPL52, EXOSC7, LSM10, UROS, BLMH, EIF2D, DPM2, CYC1, MGAT4B, DHRS4, SLC30A2, WDR33, TXNDC9, PGAM1, EIF4A3, MICOS10, DESI2, CFAP36
